Paper: PMC7710574
Gene lists read by software from the paper's tables and supplementary files (Rummagene). Names were converted to human gene symbols, whatever the organism studied; row order is not kept.

Column: v1.xml-Table_2-MethylatedDNA_MarkerOr_Model
Genes (10): ARHGEF4, LMX1A, SLC32A1, TSPYL5, TBX15, ZNF132, ZNF610, EMX1, OPLAH, GRIN2D
